Paper: PMC8527883 (part 2 of 3)
Source: Rummagene, which extracts columns of genes from supplementary tables. Genes are given as human symbols even where the study used another organism, and not in the table's order.

Column: Table_1.xlsx-RH-magenta4
Caption: 6 modules in the AGM dataset and 8 modules in the RM dataset ( **Supplementary Table 1**)  Click here for additional data file
Genes (33): TOMM7 RPS26 EEF2 EEF1D UFC1 MTERF4 ANP32B RPL19 MFNG RPS19 RPL24 RPS4Y1 RPS11 RPS16 RPS18 RPS21 HIGD2A RBM8A RACK1 RPL13A RPL13 NME2 RPL3 RPL35A RPL29 RPL8 RPS5 RPS15 EEF1B2 ATP5IF1 RPS13 RPSA RPL23A

Column: Table_1.xlsx-RH-mediumpurple2
Caption: 6 modules in the AGM dataset and 8 modules in the RM dataset ( **Supplementary Table 1**)  Click here for additional data file
Genes (696): ZDHHC8 CDCA7L OSBPL10 FHDC1 TRIM59 PHKA1 PABPC1L EFR3B GPAT2 ZNF532 PDE6H ADGRG6 PAQR9 RABEP2 CD52 TGIF2 P2RX5 SPTB ENC1 E2F2 MKNK2 MET HPS3 POLM TMEM138 TCTN1 ABHD4 PEX19 POC1B SMIM10L2A FCRL3 GPX1 RPLP1 WASL AFF3 CLIC2 RAB4B ANK2 SMDT1 NUGGC SLC7A9 AICDA ARMC9 SERPINF1 FCRL2 CDK16 PC ACSL6 TRIM11 FAR2 LIMD1 PICK1 ZNF778 S100A16 SCML2 HBA1 DCAF12 WDR83OS NIPSNAP3B DEDD2 SLC4A1 LRRC57 CUBN ANAPC16 PSPC1 SNCA ZDHHC16 LIMS1 SIK2 CD1C CCDC50 STPG1 ATF7IP2 PRAG1 CR2 TSPYL4 CCDC154 PLK3 F2RL1 TTLL3 ELFN2 ASF1A ADIPOR1 TNNI3 CD19 ZNF526 ZNF418 MUC19 UST GLRX5 DNAH1 PALM2AKAP2 GARRE1 DNAI7 PHLPP2 IRF4 TRIM7 NUDT4 JADE3 NLRP6 RPS6KA5 BTBD19 STK11 EML5 PIP5KL1 ZNF232 POU2AF1 GPSM2 ZBTB18 TERF2 HYAL3 ILDR1 BACE2 FBXO33 SLC14A1 ABHD10 NOSTRIN POLR2E GSPT1 PHACTR1 UBE2O PIH1D1 OFD1 TAS1R3 PAX5 DCAF8 HADHB FLACC1 PTP4A3 BTF3L4 PSMF1 SPAG16 BOC DARS2 HECTD4 MEF2D RNF152 TAL1 GABARAPL1 PSMC2 TMCC2 RAB30 OSTN CTNNAL1 ONECUT3 FAM13A PLEKHF2 SPTA1 STRADB ST6GAL1 ATG4A TMPRSS9 ZFPM1 PCBP2 ANKRD33B GRAMD4 UVRAG ZNF835 SAG WNT4 CLIC4 ACSM3 TOX2 HOXA3 PKLR TSPAN3 MAGI1 ITGA1 WRN TRIM2 CASR MYBPHL RNF5 LSM12 MAP7D2 PSMB6 HAUS2 FAM171B UMOD RHBDD1 FCRL1 SLC41A2 GNG7 DNASE1L3 SIGLEC12 RAB5A UBALD1 SYNDIG1 ARRDC5 HARBI1 PITHD1 XK CD22 TECTA ATCAY RAP2A NFKBID POLR1C ZNF860 NPM3 INTS12 RPL26L1 ANO2 CA1 UBAC1 FGB DIPK2B SH3BGRL3 CETN2 GRAMD1B ZNF285 TKFC SEMA6A NDFIP2 R3HDM4 PLEKHG1 ZFP2 YPEL4 LRRN1 UBE2H ARL10 COL4A6 LZTFL1 TTC24 COL4A5 ITGBL1 TRMU ZFAT AGPAT4 FGFR1 SETDB2 WDR64 ZFAND5 CHD9 TWSG1 SLCO5A1 SNX25 PSMD4 BLNK UBA52 FAM204A SLC6A9 BCCIP ITSN1 CLEC16A GKAP1 RIOK3 NSMF SLC25A38 ACKR2 ZFYVE9 DNAI2 GYPA PLVAP DLGAP1 PLPP3 OAZ1 YIPF3 TPT1 BNIP3L EPB42 EGR3 CCDC187 USP6NL EIF5A NETO2 FAM3C UROS BSDC1 PNPLA2 FBXO9 KLF1 RAB13 TMT1A TMOD1 BLK SCAMP4 BBS12 CLCF1 RAB3IL1 TFDP2 GMDS SF3A2 ZNF423 HDAC9 ZBTB8A CD55 UBXN6 TMEM273 FRMD4A KLHL14 MACO1 BCAT1 PIGR C1QBP NEDD4L PROX2 ADIRF CENPN FECH TCN2 SOX5 PGM2L1 AUH ZNF175 ZNF135 DUXA MKRN1 LINGO1 TSPYL5 NIBAN3 BSCL2 RASGRP3 CAB39L JOSD2 CCNB1IP1 FZD2 SLFN14 BANK1 ZFYVE27 AHSP PCYOX1L SWAP70 MYL4 SPTBN2 STARD8 ING4 ABCD2 KLRF2 HOXA2 NALF2 PNOC FAXDC2 AP4S1 SYNPO ZNF264 EXPH5 SPATA1 CNR2 VASH2 ACKR1 RNF19A TRAPPC2 SPHKAP PPM1A BSG CENPV GDE1 SSPN MMP3 ANKRD6 CYP4F22 ARHGEF12 ZNF155 ITGAE ZSCAN12 GFOD2 ZER1 FMO5 CFL2 THBS4 EPB41 LDB3 KCNQ5 CCDC146 TOX4 SAP25 MICAL3 TNNT2 SLC7A5 PRDM2 PKD2 DYNLRB1 PGAM2 UBXN7 ZNF607 CDYL FBXO7 PARP1 GLRB FCRL6 CAT PER2 FAM81A PSMC4 SOBP CREG1 TLR10 TNFRSF13B FKBP8 FCRLA FTL KLHDC8A IQUB ERP27 DENND5B NOSIP PLEKHH1 HBS1L RPS9 CALCOCO1 RHCE MFSD8 SPTBN5 SMAP1 LRP2BP ELF5 ATOSA ATP2A3 NSD2 NPRL3 EIF2AK1 SHF RAB3C PRKG2 CCS HACL1 PDF IFRD2 ATP8B1 VTN KIAA0040 ADAT1 STRBP RBFOX2 GABPB2 SNN CD72 TXNRD3 PURB ERMAP TULP3 SGO1 COL8A2 TBCEL MZB1 MAD1L1 XPO7 FAM43A ASCC2 TRIM10 LIN54 SH3D19 PROZ TRIM58 CLDN15 ICAM4 MS4A1 TIPE1 ZRANB1 COLQ DNAJC6 BDKRB2 DCAF6 FSD2 FGF14 DEPP1 FBXW2 RALGPS2 CD79A HIP1R CBFA2T3 GYPC DSE KIAA1143 CBY3 TESPA1 GGPS1 PIP4P1 PIP5K1B AQP1 TLE1 VAV2 CA2 CDH2 DNA2 LHFPL6 GAREM2 ROMO1 GEN1 PI15 NCOA4 HBZ CCDC6 MTCL2 HMBS CDH20 AMPH SIGLEC6 TPRG1L YJU2B PKHD1L1 ACP6 ENAM SVBP MAP3K14 CNMD SPECC1 SLC16A10 APOO BRAP NFIX GABARAPL2 PPFIBP2 DSCAML1 CD40 RHOJ BCL7A DCUN1D2 TMEM231 SEMA4B DCLRE1A BCL2L1 HOXC4 ZNF396 TBKBP1 TBC1D31 SLC48A1 TESC PINK1 UROD RBM38 TRAK2 ACKR3 HOMER1 RWDD3 YPEL5 KBTBD8 RUNDC3A MCM9 FAU CXCR5 AP4B1 EIF1 TEKT2 EIF1B BANF1 TMEM183A DRD5 CD79B LDB2 BRSK2 SLC43A1 PRDX6 PLEKHG5 PSMD9 KEL COL4A4 GMPR HRK NFIA TDRD6 HS3ST1 DSC3 CCNL2 SERF2 ART4 DENND2A TENT5C DMD NFASC CD300LG UBB EMC3 MPST UBE2J2 FGD6 SNX8 FBLN2 TNNT3 EFHC2 SLC23A1 RYK TRDMT1 ZBTB32 WNK4 SH3GLB2 TNFRSF13C DECR1 NAALAD2 RPS4X PLPP7 EBF1 NRL RBM48 SLC25A39 PBX1 APCDD1L TMEM132B DNAJB7 ZNF333 BCL11A XKRX CLPX TSTD2 CCDC15 DCBLD2 PNRC1 FCRL5 DMTN PAIP2 PPM1E NOX1 GPR135 ALAS2 PRXL2A TEX22 TEX14 JPH3 RPGRIP1 TMC3 CMTM7 CRPPA BABAM1 PPT2 RANBP10 NKD2 HMCES MAF1 FAM167A PLCL2 ZAR1 TANGO2 HEATR5A FN3KRP IK TCF3 HEMGN RNF14 RUFY3 GLIS3 AK9 TRPM7 SLC22A16 WSCD1 BEX2 ACTA2 ARRDC4 PIGH SCYL2 BHLHE41 KNTC1 ARL4D NHLRC2 DYRK3 ARF4 CDC26 TSG101 CGN VWC2L HCN2 WAC NFATC1 TOB1 UTS2B TXLNG UBALD2 HDAC11 MKRN3 TSPAN18 CEP19 CCDC28A DLC1 ANKRD16 EIF1AX SYNGAP1 GADD45A SKP1 CTNNA3 PXT1 ZNF354B HBM RBX1 SLC25A11 GPSM1 PMEPA1 EYA2 PKIG PRPF18 ADD2 PRDX2 OCA2 FOXO4 EIF2AK3 ACP1 TSPO2 CMTM1 CDKN2C CLEC17A FAM174B TRMO ALDH8A1 BPGM SCN2A PLEKHD1 MRPL27

Column: Table_1.xlsx-RH-navajowhite1
Caption: 6 modules in the AGM dataset and 8 modules in the RM dataset ( **Supplementary Table 1**)  Click here for additional data file
Genes (332): PLEKHG4B CALHM3 MUC12 OGDHL DLG2 HCN4 ADAM28 IGFN1 TNC STRIP2 LAMA4 FNDC1 KIF26A UGGT2 ARHGAP8 COL1A2 PLA2G5 PMFBP1 GLI3 PKHD1 RGSL1 PDE10A TRPV3 HMCN2 SOX11 NEB ROBO3 GABBR2 COL14A1 MAST1 CHRM3 EHF CACNA1E TOGARAM2 ADCY8 GRIN2A PARD3B COL2A1 NPHP1 ATP2B2 DLGAP2 HS6ST2 CRHR2 STOX2 DNAH5 ABCC12 AGBL1 KCNH5 LRP2 SLC5A1 TRPM3 ESRRG ADAMTS14 NRN1L ATP1A4 UNC79 MYO18B PLXNB1 DPP6 SLC25A48 NRXN3 MYH2 LRP4 MAP6D1 CACNA1S NOS1 ACAN ARPP21 LRFN2 PLCB4 HMCN1 FREM2 VANGL2 DGKK PAPPA CCDC60 GRIN2B MAP2 MROH2A PTPN5 PAPPA2 NRXN1 EPB41L1 CGNL1 GRIK4 ERC2 CMYA5 WDR93 HMGCS2 YIPF7 PROM2 SDK1 ATP2C2 CNGB1 CROCC2 TMEM266 SCN10A FLNC DGKI DOCK6 PALD1 ITIH3 ATP12A SH3BP4 KIF6 ABCC9 CDHR1 SPTLC3 NAV2 ZSCAN31 SLC6A5 MYOM2 SHISA6 SLC6A12 PRICKLE2 PCARE SOX21 FAT4 TBR1 ADGRD1 EPHA4 ZNF521 SPEG TMEM144 EVC STXBP1 KALRN VWA5B2 P4HA2 TACC2 KDR GOLGA6L2 ARHGAP22 FHIP1A DSG2 PKNOX2 FRMPD2 SEZ6L XKR4 COL6A3 WSCD2 PROSER2 GREB1 MYT1L MASP1 LRRC1 MYT1 STAB2 SLC6A2 FGFR2 PAX2 FAM135B ADCY1 LAMA2 A2ML1 DNAH10 SLIT3 PTPRD NTRK2 FBN1 MYH13 ASTN1 NEFM HECW1 BTBD16 MYBPC2 COL13A1 CSMD2 EGFLAM MAP1B NOX5 RIMS2 ACE MAGI2 SLC13A3 FOXL1 TFCP2L1 ADAMTS9 TMEM132E PTCHD4 SMO ZAN HTR4 SORCS1 ITPRID1 PHACTR3 ZNF536 SYT7 ADGRD2 GALNT8 ADAMTSL3 FRMD1 PAK6 HUNK ITGA3 KCNQ3 NTRK3 LMOD1 CEP170B CADPS ANKRD31 IGSF9B DAAM2 PLEKHA7 ADRA1A FER1L6 MEGF10 LRGUK MROH2B LRP6 ADAMTS2 MYO16 NEK11 ABCC8 LIFR MYO10 SH3TC2 ADGRV1 PTPRT ANKRD36C ADAMTS12 SLC14A2 ZNF563 SORCS2 WDR87 MYH4 RBP3 TSPAN11 AP3B2 TNR SRCIN1 MARCO GRIA1 GRM1 DCLK1 ANKRD30A PXDNL WARS2 NRAP MYO3A PDE1C HYDIN AKAP3 MGAT5B TENM4 PEG3 ADCY2 ADAMTSL1 MGAM2 CFAP74 GALNT14 ILDR2 PCSK5 PAX7 TMEM182 RBPMS DNAH9 CHAT VWA5B1 TRPV6 ARHGAP44 LRRC30 LVRN ARFGEF3 SLC8A3 KSR2 APOB CD276 ASTN2 LAMA1 RYR3 ELN OTOF GRIK3 COL22A1 MYO15A ONECUT2 ROS1 SLC7A14 TNN ATP13A4 STC2 PLXNA4 MTUS1 MYH1 CNGA1 SPAG17 LIMCH1 MDGA1 DNAH6 ADAMTS18 SH3RF3 NEXMIF CFAP54 HEPHL1 IQSEC3 ITGA8 VSNL1 OTUD7A HPSE2 XDH SORCS3 MTCL1 PODN PLCH1 CFAP65 FAT3 OPCML COL6A1 TGFB3 RIMS1 KIF5C GALNT16 ARNT2 DUOX2 USH2A SCN11A PIRT MYH3 SLC16A9 DNHD1 ABCA8 TRPC7 FIBCD1 ADARB2 PIEZO2 PTPRF PTPN14 HSPA12A FREM1 KCNA1 DDR2

Column: Table_1.xlsx-RH-skyblue3
Caption: 6 modules in the AGM dataset and 8 modules in the RM dataset ( **Supplementary Table 1**)  Click here for additional data file
Genes (47): CCNB1 H2BC12 NUF2 KIF22 CDC20 CDT1 H1-3 DSCC1 TOP2A NCAPD2 TYMS H2AC7 RACGAP1 KIF11 H1-1 TPX2 RRM2 NUSAP1 FOXM1 DLGAP5 MCM10 H2AC15 MKI67 H2AX MYBL2 CENPA CENPF H2AC14 H2BC9 CHAF1A H2AC8 CCNB2 STMN1 HJURP KIF20A HASPIN ZWINT KIF2C H2BC14 MCM4 BIRC5 H2AC21 KIFC1 CKAP2L H1-5 H2BC17 SPC24

Column: Table_1.xlsx-AGM-bisque4
Caption: 6 modules in the AGM dataset and 8 modules in the RM dataset ( **Supplementary Table 1**)  Click here for additional data file
Genes (1279): MAP2K7 RALGAPA2 ACSL6 ADD2 DEDD2 PRPSAP2 GNRH1 DSN1 SLC16A10 PLCL2 ATP7A TST HDAC4 ADD1 EGF THRSP TSPAN14 GADD45A RUNDC3A KAT2B PTPN9 ZFAT ZNF749 TRIM10 PRDX2 PKLR NBEAL2 DCUN1D1 ST3GAL4 SBNO2 NET1 RNF5 TEAD2 IPO13 DIP2B HAL TMLHE INPP5K ZNF346 UBB DCAF6 ASPDH AGL WWTR1 HSBP1 KDM7A CMAS GDE1 CTNND1 USP31 USP7 WAC FECH IZUMO4 NOSIP DDI2 USP22 PTPRB SFRP2 FOXN3 TPT1 PHLPP2 CCSER1 HIPK2 CACNB4 TBCD SMAD2 MAP2K3 FBXO7 EHBP1L1 NF1 SUSD2 TMEM26 CDC42BPB SH3BGRL2 INSR AOAH UBALD1 PACSIN2 ZNF653 TNNI1 VWA8 SLC11A2 ATG14 LRRK2 SERPINB9 CBL SLC36A1 SLC25A11 TOMM40L STIL MYL6 KCNQ1 AHCTF1 PDZK1IP1 VWA5A PFDN1 SNN AP2A2 SLC25A21 TMEM183A VAMP5 GAPVD1 ELL2 LPIN2 BRAP PLEKHM1 RGS9 FOSL2 UBE2H PC FRAT2 PLXNB2 APOA2 SYNM MED12L DPY30 ECSIT AMN1 FZD5 AUH DAPK1 CCDC15 ZNF774 IFT38 AREL1 DUSP3 CDC37 GNB2 CTSD ARHGAP26 EPN2 RETREG2 TFDP2 MACO1 CLDN23 MYL4 KCNE1 APOBEC3C MCM6 TYW2 PTPA TFDP1 PHOSPHO1 RPUSD3 AGPAT1 ARL2BP COLEC12 BLCAP CSF2RB MYLK NDUFS1 KDM5B GPR135 RMND5A TAL1 SLC18A2 DNAJC6 STRADB CTIF LANCL3 MKI67 NIBAN2 PITHD1 ACTR10 ZFAND5 GRAP2 EPN1 IFT22 RABGAP1L DPCD TRPM2 MED28 SPIRE1 CDC42BPA ISCU FERMT1 RPS24 VPS53 MANBA SP140L OSGIN1 ASF1A USP12 ABAT PDGFD SNX3 ATP6AP2 MICAL3 MRPS15 FNIP2 RAB11B RYR1 SGMS1 NSD2 DDB1 PHF21A ABCC4 SLC25A38 SIRPB2 PDRG1 GZF1 FKBP8 ABHD4 SIDT2 CAPNS1 CHST15 IL12B ZBTB47 DCAF8 GBGT1 TRPS1 TCF7L2 AGO2 SLC44A2 SERF2 MCPH1 TSHZ2 GALNT11 IFT20 GUCD1 GALNT1 LYST CRACD SLC22A15 ZNF532 LILRA4 SLCO4C1 CARS1 CHST1 FOXJ2 MIMS2 TRIM15 GPX3 SF3A2 ASAP2 RNF152 CD55 GUCY1B1 CISD2 BRWD3 ATP5PF TTF2 PPP1R21 AMPD3 SLC25A37 YPEL5 CLSTN3 ZFAND4 IMPA2 LRRC63 JSRP1 PSEN2 YARS1 ZNF438 GP9 SACK1A WWOX GPR141 ROMO1 TUBB1 SCAF8 ZNF341 SIGLEC14 SLC16A1 NEIL3 AIFM3 NDRG1 SLC43A1 KLF17 RHOT1 CFLAR PPP2R5B UBAC1 BAMBI CARHSP1 SCNN1A GMIP UBL5 DOK3 PLSCR4 MARK3 PIAS2 CILK1 FBLN2 FAXDC2 KIF14 TBC1D24 SCNN1G BRAF RCL1 RELN PEF1 TENT5C TMEM258 IFRD2 SESN3 REL WNK1 SLC2A8 PYGL NOTCH4 PPOX HYCC2 PLAGL2 ERAL1 HECA TLCD3A LITAF AGPAT3 HGF UBE2G1 C5 ZNF703 LRRC57 MARF1 CUX1 P2RY2 MOB2 SLC12A9 XPO4 RASGRP4 PLXNC1 WDR26 ADAMTSL4 CAVIN2 PRR5 PLD4 OTUD5 F8A1 SNX22 PRDX6 MXI1 DYNLL2 CASC3 DOCK8 NKIRAS2 KXD1 KNTC1 TCF3 SNRNP25 NEGR1 PIK3R5 IFNK TMEM44 MPP2 OXER1 DYRK1A E2F7 AP2B1 RNF169 MAP1LC3B ICAM1 RAP2A BLTP1 GPAT4 MAP3K8 PNKD C5AR2 KLF1 MRPL34 KIFC3 TEX2 NAPA RNF10 CDC34 STAM HOPX SLC7A5 FZR1 DLG1 SSU72 RGS6 BRICD5 USH1C ZSCAN25 ASB1 DENND3 CLPX TIMM13 MAMLD1 SLA POLE2 RTL6 TSPO2 UROD ZMAT2 WFS1 NFKBIZ CSTB MYO1D VCPKMT TMT1A RAB3IL1 ZFHX3 CSF3R SKA3 TFRC STX3 OSBPL9 HMSD RXRA ENDOD1 CFAP91 EPHB2 CARMIL1 NUDT4 ZER1 TPCN2 IL15RA DRC10 ANKRD62 ANKRD9 SMARCD2 TSG101 ABCC12 TSPAN16 SKP1 TESC ANGPT2 POLR2F C1D SLITRK4 DEPDC1B SERINC3 JTB CTTN GDF15 ATP6V0B GID4 CA1 PHYHD1 CREG1 AGER INTS6 GLDN CCNDBP1 MGME1 ALAS2 TMEM63C B4GALT4 RAB3D CCNJL HERPUD2 PAQR5 BPI SEMA4A ZFAND3 DPF3 SIPA1L1 CSDE1 MAX BEND7 EPOR MAB21L3 DCAF12 PER1 SLC38A5 USP4 STAT5B SLC48A1 HMBS TFE3 USP34 GGT1 IMMP1L GK CCR4 IRAK3 AKAP17A CLCN5 RNF40 LRRC32 TSSK2 CALD1 ARHGEF2 MEFV ZRANB1 TET2 TEK EIF5A CCDC126 ZGRF1 AKT1S1 GPCPD1 SCN9A PPM1A PTS AHSP NCF4 NECTIN1 ARRDC2 MBD6 SLC6A3 TSC1 NECTIN2 TXNDC16 DTD2 NADK MMP25 CCDC138 NLK CLK3 DNAH17 HTR1F SERPINB2 PGM2L1 FRYL STEAP4 AHNAK2 PNO1 PPM1D GABRR2 TIPE1 MAG NPR3 MAML3 EIF2AK1 DCAF11 AKT3 A4GALT ATOSB PAQR9 CAPN3 PHLDB1 TMEM120A NPTN CNIH3 PTEN TM6SF1 UBE2B PELI2 SMOX AFF1 BSDC1 ADIPOQ PGS1 TMEM169 NLRP1 PABPC1 YIPF3 UBXN6 CREB3L2 REXO2 PTPRS PNPLA2 GABARAPL2 WDTC1 GPR160 SPATA2 CPEB4 ZNF516 PTPN14 UPP1 PHTF1 LRP1 IGSF9 UBR2 BABAM1 GEMIN4 FBXW7 HIPK1 ASCC2 FHDC1 NGRN TSPYL1 SMAD1 FPR2 NCOA1 ASF1B ABHD5 LAMTOR3 L1CAM RANBP10 RAF1 GLTP WDR81 CHMP1B RAP1GAP2 GLUL ARHGAP9 ZNF565 PTP4A2 YBX3 PEAK1 ZNF445 PAK4 MFN2 RIN3 SELENON SLC25A51 DCP2 FOSB ZBTB44 UBXN7 SNCA SLC6A9 CNN3 RALBP1 UTY AQP1 SHC1 TRAK2 TNNT2 BSN ZNF670 OPRL1 MPP1 SLC26A3 SCARB1 ENTPD7 XK ZNF419 PSMC3 AKT2 NUP62 PKIG BNIP3L TRIM59 PXDC1 TACC1 PELI1 ABCB6 ARAP1 MED25 SLC9A1 GYPC FAM120B PCED1B PPP1R9A PSMD9 MTMR3 CCDC88C GATA1 ADAM17 CPNE2 DNASE2 YOD1 ANKS1A TUBB4B GHDC SLC22A16 WNT5B HBQ1 TGFB2 EMB MAF1 RHBDD1 TBC1D17 CMIP B4GALT3 ADGRG1 PARVG ABCA4 MAP1LC3A TUBA4A POLR3K ABCB4 STK11 FIS1 BUB1B WIPF2 KYNU GPAM NDFIP1 FAH CHRNA10 MFHAS1 TPRA1 TMX4 STEAP3 NHSL2 UBE2O COMT RETN DRG2 HECTD3 SIRT4 NPRL3 RFFL RAB2B MNX1 MIDN FBXO9 LGALS8 TBC1D22B IL1R2 CD82 NDUFB3 MBOAT2 SIK3 B4GALNT3 XYLT1 EPB41 SDHB F2R VSIG10 SLC25A33 AGTRAP BCL6 STX2 PDE5A TYK2 ACP1 AKAP8L SGTA CTDP1 DSP WIPI1 TANC2 BAX NDEL1 EPB42 ZDHHC3 SSBP3 ATP6V0C CREB5 GRIP1 PSMD4 USP14 TMEM245 BMP10 UBE2F DNAJB6 FLYWCH2 ITPR2 KMT5A LCN2 ULK1 ERO1B AGPAT5 PGLYRP1 MCTP1 SRXN1 PDLIM7 LIMK2 ARHGAP21 SCYL2 LCT KANK2 CYRIA CD36 SLC28A3 MAP4K5 ST6GALNAC6 TSTD2 RBM38 PSMC2 PFN2 TOM1 CTBP2 ZSWIM6 ANKLE1 HIGD1B E2F4 NOTCH1 IQGAP2 BLVRB FBXW2 LSM12 CYSTM1 CCNI PDZD8 DRC8 ACSM3 USP42 NPL NAIP BICD2 AP2S1 ERLN DOCK4 CPQ TBC1D22A HDAC11 TPK1 FAM117A SP3 SPECC1 ARL4A SMO PIEZO1 ERLIN2 NRP2 SLC8B1 FMNL1 ABCB10 SYK SNAP23 CAT CLDN15 NLRP12 RPS6KA1 KDM5A FTL SPARC TBC1D31 TAB3 FH POLDIP2 TNFSF4 TPTE2 SLC25A40 TTC23 SNF8 AP4B1 TFR2 EPG5 TPP2 TECTA ANXA3 NEIL2 CDKN1C PLEKHG2 ISCA1 KDM6B PPDPF ARHGAP18 FIG4 CX3CR1 ABCC11 STXBP2 LPCAT1 GUCY1A1 CDIPT MYH10 HECTD4 RNF181 NDUFA3 FNDC3B SLC2A1 PPP1R3D ITGA10 BACE2 PPFIBP2 AGFG1 RIOK3 NRGN B4GALT5 CA2 EIF5A2 COMMD8 FOXO3 SLC6A6 PCDH1 DNAI2 H6PD TMEM138 PLD1 UNC13B SORT1 STOM ARHGEF37 RNF11 PSMD2 DDX6 KCND1 FCAR BCL2L1 R3HDM4 MICU1 RBM33 KPNA6 WDFY3 KNL1 CDKL1 ZMYM5 TAF2 GYPA LY6G6F SNX15 NUP153 LAMTOR5 PCMTD1 KDM5D ZFAND2B PBX2 CLEC1B TRIM58 SLC3A1 VCF1 MARVELD1 NUMBL ACP5 LTBP1 ELOB TRIM33 TP63 ST7 FZD10 FRMD4A MAPK3 TMEM200B WDSUB1 PNRC1 MS4A7 GCLM RECQL5 LTF CCDC142 NIT2 CHFR SDC2 SLFN12 NECAP2 ADIPOR1 CORO1C DDX3Y SORBS1 FBXO30 MMP8 DOCK6 KCNK7 TNS1 ATP2A1 TLN2 SPTBN4 MBNL3 BPGM ARHGEF12 SLC14A1 ABHD2 CD52 IFT57 EPS15 FAM20A MCRS1 USP9X MICAL2 WBP2 DOP1B TNN CRAT ARF5 TARS3 NEK9 GPX1 RBPJ STAB1 SEMA6A DNM2 GKN1 PI4KB GID8 GRINA ADAM8 RSU1 TOMM6 UPF1 SBDS KBTBD7 AMPD2 FAM110A OSTM1 STON2 SSH2 PIP4K2A NXPE3 PTOV1 ASPM AGTPBP1 RNF123 GPBP1L1 ITSN1 PIP5K1B ZMYND15 KCTD20 RNF135 NARF CDKN2D GSTK1 JUND NEDD4L LARP4B NCF2 NFIX SOCS3 MYEOV ABTB1 HERC1 TBCEL FREM2 ANO9 CRISPLD2 TLCD4 SLC25A39 CD93 ORC1 CALCOCO1 STK40 USP9Y GSK3A RELT PDE3A GMPR FEM1A RPTOR PLEKHM3 CHMP4B SH3GL1 LYL1 HK1 FGD6 DGAT2 GSKIP CLEC4D CTNNBL1 CST3 DNAJC13 ABCA7 OAZ2 GAB2 ACBD5 THTPA PSME4 PIH1D1 IHO1 GAB3 LTB4R KLHL21 PFKFB4 RCOR2 FAM161B TNFRSF10C SOX6 PTGDR NFIA TSPAN2 AP2M1 OPN3 CELF3 RHAG ATP11A KLHDC10 POC1B MS4A14 TMEM98 OAZ1 VWA1 TALDO1 CDYL UIMC1 MPST ZDHHC4 FOXO4 EXO5 STK16 TCN1 TRIM2 IGFBP2 ARF1 KANSL1 RAD21L1 MKRN1 ZNF746 UBN2 GYS1 TSC22D4 SHMT1 PFKFB3 ADNP2 CCDC24 ATP1B2 CAST NFE2 CETN2 AP2A1 WASF2 ASNS CLIC5 S100A8 IDH2 RAPGEF3 UBALD2 FBXO40 NT5M MAP4K4 SH3TC2 DCLRE1A FBP2 BCL2L13 EDN1 UBXN11 NDUFA2 PLAUR E2F2 ITGA5 NCALD BCAS3 GAS2L3 ESAM ATF5 GALNT4 WDR45 BRK1 SLFN11 BTD SERPINA1 USP19 NOTCH2 CR1L SHCBP1 USP32 PCBP1 TOR1A MED13 UBAP1 MCM2 ATP6V1G1 DNAJB2 MSL1 TMTC4 RNF24 PINK1 ABI3 FAM53C YPEL4 GLRX5 SPTA1 HACL1 WDR12 TBC1D8 FN3KRP SLC4A1 RPLP0 SLC6A16 CCS ZNF467 KIAA0513 HBM RAB5A PTAFR MMEL1 RNF14 ANAPC16 LARP1 XPO7 GPSM2 RBX1 RPS6KA2 TK2 CMKLR1 KDM2A NFASC TMEM63B GFOD2 PEX19 KLHL2 CLEC16A YPEL3 UBA52 ERC1 CERK MEA1 KIAA1671 HCN2 IP6K1 MGAM PRDX5 PNP TRIM67 BSG NUP98 KEL TSSK3 RBM47 RIMS2 IDO2 PSMC4 SMIM5 MMRN1 AGO4 ERMAP ADGRE1 TMOD1 DHX40 SH3PXD2A SYT9 SPG11 ABLIM3 KIF15 ACKR1 ATP9A SLC6A4 SLC43A2 ZNF486 GABARAPL1 ECHS1 BMP2K ARRB2 RGCC FEM1B PREX1 CARMIL3 TPM1 PICALM ALDH8A1 DCTN4 STAT6 TMCC2 ADAMTS6 PPP1CB HDLBP LCAT FLACC1 CD9 NCKAP1 YY1 MAP3K5 USP24 RNGTT BANP UBTD1 PRKAB2 DPYD RNF175 NLRX1 FKBP1A ACAD11 ALAD UBE2E1 GAB1 ST6GALNAC4 TMPRSS9 CLCN3 FAM131B ALKBH5 WDR83OS TMCC1 APLF LRP5 IGHMBP2 GFI1B SCAMP2 DHRS12 SFXN4 SIRPA NINJ2 IGF2BP2 TMBIM1 MTPN PAXIP1 ITGAD FUT7 SEC14L5 AP5S1 RGL2 XPO6 KLF4 SPTB RUNX1 FKBP15 RRP1 ACHE BUB1 SETD1B UBE4B LYRM9 EXOC7 THEM6 AIDA DNM1 ICAM4 SLC1A5 GYG1 HP IRF2 NCOA4 IL1R1 DMTN ANK1 NCEH1 EVI5 TBC1D25 TGM2 UAP1L1 GNAS TCP11L2 JOSD2

Column: Table_1.xlsx-AGM-cyan
Caption: 6 modules in the AGM dataset and 8 modules in the RM dataset ( **Supplementary Table 1**)  Click here for additional data file
Genes (483): ZNF831 PEX16 LSM5 NSA2 EEF1D XYLT2 TEX10 TTC24 ZNF667 RYK TSR2 ZNF527 ZNF589 FBXO31 SLC52A1 LDB1 ROR2 LMX1B NSMF ZNF74 TOP3B CHID1 KDM5C RASGRF2 FBXO24 CYTH2 TBC1D10A LTBP3 NAT9 DDX39B ZNF76 POLRMT NOL4L PCSK1N RPL28 PLAAT4 SLC26A1 PDK2 CD28 LTBP4 MIEF2 PRMT6 CCDC61 IL24 WARS2 RPP25 MAPK8IP3 RNF126 SUGP2 FBL PRICKLE3 GPRASP1 ATAT1 RBFA ANKRD39 HMOX2 CUEDC2 PRRT2 AMIGO1 KLHL25 B3GALT4 ZNF514 TREX2 LMF1 TCF7 RPS23 CORO6 ZNF32 CUL9 ZNF665 PRPS1 MYH7B CCDC97 RPS15 ACTN1 NCS1 CLEC2D MPND APRT IKBKE CARMIL2 HS3ST3B1 TRAP1 PCMTD2 BCL7B RPLP1 RARRES2 TOB1 MISP METTL25 BTBD6 ATP8A1 ZNF134 GJC2 PHKA1 ZNF154 GGT7 BDH1 PNPLA5 TPGS2 TMEM25 U2AF2 BACH2 ZKSCAN7 SLC35A4 XRCC1 ZNF211 UBL4A ALDH5A1 ABLIM1 CD320 TAF4B AHCYL2 IL6ST EXPH5 ZNF559 HOXA9 IMPG2 APBB1 SLC7A6 MMAB ARHGAP19 ZNF26 GDF11 UBE2D2 CDC25B LYG2 RPS7 KCNQ5 SFRP1 EIF3K COG8 SNAI3 CD4 LIPE HMGA1 CD3D PHLDB3 RACK1 CD6 SNRPA1 CABIN1 SPOCK2 DHRS11 JRK PITPNM1 YJU2 RPS5 BRAT1 GALT FABP3 RPL10 RPL38 CLPTM1L LEF1 NAP1L2 MAP6D1 MED14 MYO18A TEX28 ZNF222 VSIG1 SEC14L2 SAAL1 GALNT6 DEGS2 CPSF4 SRSF5 CABP4 LRRC61 ZNF114 OTOG RPL17 DPP7 FBP1 LZTS2 PRR29 C1QBP ZNF250 RPL21 AKR7A2 ZNF473 SIT1 RPL13 ACTL6A TMC6 NAXE BCL9 RPSA DNAAF11 RPL32 PIK3IP1 SNRPF RPS10 CLDN20 TAF6L LPIN1 CCR7 FGF17 QDPR NIF3L1 PFN4 NME2 CD247 TMEM42 AHDC1 ANTKMT RPL15 PEX6 PIANP PJA1 FAM162A PTCH1 HEMK1 IFITM10 TRMT2A CRACR2A PRPF40B AKTIP EMD CDT1 SLC23A2 GRAP TEF ZNRD2 CTF1 SAT2 SLC25A22 SLC37A4 FHIP2B NAA38 TM2D3 DGKA NKD2 FBXW8 GIMAP6 IPCEF1 MRPL11 JMJD7 RPL37 ECD EIF3E TMEM238 RBL2 C1QTNF4 SLC35D4 POLR3H TLE5 CSAD ARL16 PDK3 LIX1 EDF1 PPP1R16B SDHAF1 EEF1B2 SLC25A26 EXOC3L1 DERL3 RCCD1 TMUB1 PGAM2 CLIP4 VOPP1 PLCL1 BICDL1 KBTBD4 RIOX2 IL10 JADE1 RBSN ZNF135 SATB1 RXFP4 ABCA2 TMEM263 TPRN RPS3 ZNF16 ZNF580 LDLRAP1 KHK TXLNG LBX2 PLK5 MAFA ZSCAN10 FLT3LG RRP8 WDR24 CIMAP1A CTRL KRABD3 ZNF526 RPS25 PKP3 ZNF398 ZNF880 HPS6 GZMM PDK1 MAN1C1 DGAT1 NUTM2F FOXO1 ABHD16B TRPV2 TNFRSF10A TCEA3 GSTM5 CAMSAP2 SFI1 DISP1 RNF122 AEN TSEN15 MLYCD ZNF549 ANKRD35 ATP8B2 ITM2C RPL18A SPINT2 ALG12 STAB2 NFKBIL1 TMCO6 PRR35 EEIG1 THEMIS CRTAM AGAP2 FUS MMD GLI1 SOX4 ZNF287 NPTXR MRPL20 COPZ2 CA5B MAP7D2 RMDN2 ZNF567 TFAP4 RPL34 MGAT3 SH3YL1 DNLZ TRIM65 ATF1 SCML4 ZCCHC18 RBM15 PMM2 RPL13A GTF3A FAM177A1 FANCF HFM1 SYNDIG1 VAMP8 TOPAZ1 ZNF658 UBA1 EVA1C KCNT1 YY2 SMPD2 SIGIRR SERF1A EIF1AX ZNF282 DNMT3A ZBTB26 TENM1 TMEM256 UBA7 TSPOAP1 SZT2 EGFL7 SNAP47 LMBR1L EGLN2 POMT1 DNAJC19 TBC1D16 JADE2 AEBP1 MLLT6 CELSR2 UTP18 ZFX PSMG4 GPALPP1 TMEM9 NFATC2IP TRIM28 TRMT112 PEX26 NT5C3B RNPEPL1 LRIG1 GMFG GSDMA FBXO34 TMC8 ZNF586 EVL RPS19 TAB1 ANO8 DNASE1L2 NUDT3 ANKZF1 TBL2 TXNDC15 GALNT12 TSNARE1 EMILIN1 FBXL14 TOMM20L PRR7 GCNT4 SCMH1 RPS27A TNK1 TMEM219 DENND2D ERICH2 GPR132 MPC1L GPANK1 NT5C C2CD4A ACVR1C SFMBT1 RPL5 PAOX FBXL4 CHI3L2 CRMP1 MEX3A GALM OTUD1 ZNF865 DFFB RPL8 NGF USP20 RELL1 PLK3 CD8B PATZ1 SERGEF TTLL3 PCYOX1L PVRIG RPUSD1 GLI4 RPS18 STMN3 TUBGCP6 SRM EXOSC1 RPL35 ZC3H12D SLC25A1 PNPLA4 EEF1G PACS2 CDKN1B RPS16 KIAA1328 USP11 RPL27A ABCD4 AHCY RMND5B DEF6 ZNF878 ZEB1 PPARD

Column: Table_1.xlsx-AGM-darkolivegreen4
Caption: 6 modules in the AGM dataset and 8 modules in the RM dataset ( **Supplementary Table 1**)  Click here for additional data file
Genes (634): FANCM LCORL LYPLAL1 DDX24 FBXL3 DHX36 ACAP2 TWF1 CLNS1A DNAJC2 ARHGEF3 METTL13 API5 PCYT2 DNMT1 MYSM1 CCDC43 ZSCAN29 ZNF436 TM2D1 SCOC FPGT UFC1 EIF4A2 MBD2 NCK1 SPDL1 RSBN1L TBC1D15 WDR35 ZC3H18 SAR1B COPS6 GATC DYRK2 HES1 RB1CC1 EIF4G2 EIF3B SLC25A46 LATS1 SLC26A2 SHMT2 CCDC39 KLHL28 TTC39B ZNF451 MRPL40 PPM1G CLEC2B ADAM10 SGO2 CAPZA1 MRPL18 ZBTB14 KCTD10 MDM2 ZNF766 ABRAXAS2 MYNN RDH11 NAA35 PHF20L1 ZFP3 ARMC8 ORC4 AP3M1 NOP16 NUCB2 CEP290 SKIL MRPL16 TTC4 ZNF583 ZBED8 BBX DHX38 AGA SNRPE ZRSR2 RIDA CLTA LRRC8C BAG5 TIGD2 TCOF1 HSPBP1 HINT3 CHMP2A CRYZL1 ATG3 SKAP2 GXYLT1 ZNF830 TPR NHLRC2 CIAO2A MTF2 MAP3K7 CHAC2 TXNDC9 POLR2B STAG2 BANF1 UFM1 NOLC1 CNOT6 PHF5A CD44 ATXN10 PSMA6 TPM4 SREK1IP1 MORF4L2 YWHAB GTPBP8 SSR2 BZW1 NDUFAB1 TBCK MED23 PHAX RPL7 GNL2 CFL1 SERBP1 TDRD3 SMIM15 TRIM23 ZNF675 YTHDC1 NRBF2 EIF2S1 FAM3C SLC30A1 LYRM2 FEM1C IARS2 TBK1 ITGB1 HNRNPUL2 NAA15 TRIM44 CUL5 FXYD5 ISY1 ESCO1 DNAJC21 HSPD1 SMARCA2 SSX2IP ARHGAP6 CLK4 LPGAT1 SDR42E1 LRPPRC FBXO4 MBD4 VIRMA ARSB GPBP1 UHRF2 MRPL14 PPIL4 BUD13 DDX21 DCP1B RBM18 ZNF518B SSRP1 HSF1 RTF1 SREK1 RAB18 NIPSNAP3A NAA50 TMEM244 XPO1 CCDC88A ACIN1 PRKCSH EIF2S3 CALM1 ZNF471 POGK BAZ1B HEATR1 MRPS30 RGS1 MRPS2 PPAT VAV3 VPS4B SPAST THRAP3 WDR48 ZNF354A SPTBN1 HIRIP3 PRMT1 STX4 NMD3 SMARCC1 HNRNPA1 POT1 ODF2L NEMF BLTP3B BFAR PPP4R2 PDIA3 DCK PRDM2 SF3A1 CUTA BIRC2 ZNF655 BLVRA HBP1 FER MBD3 ZFP62 PLEKHF2 RNF25 NFYB DHX16 ROCK2 MICOS10 MRM2 POLR2G CAPZA2 B2M SRP68 ZNF780A DCTN1 U2AF1 CCP110 NUDT15 SMARCA5 TBC1D10C THOC2 GNG2 ZNF189 PPRC1 RPE NUP54 LTV1 ZNF879 FBXO38 EPC2 FAM133B IL1RAP TGS1 RNF4 DDX23 KIF20B DTWD1 MOSPD1 RGS18 VDAC1 SMC3 FASTKD3 SUPT5H TPM3 CHMP2B THUMPD1 ZC2HC1A FANCL U2SURP MRPL15 ATXN3 TAF7 ZNF350 HTATSF1 CD2 FUBP1 TRPM7 CHUK CANX SLC40A1 BMS1 ISL2 USP15 CERS2 COXFA4 R3HCC1L ERAP1 CD3E CYSLTR1 ITLN1 UBLCP1 DUSP10 CCDC28A DHX9 NRBP1 BIRC3 WDR5 AIMP1 NUPR1 RNF214 NOL12 PSMB7 PDS5A SECISBP2L ENPP4 CLDN12 ZNF268 TLK1 TRMT13 DIS3 AP4E1 SNRNP48 ANKMY2 FMO5 SOCS4 PRKAG1 CSNK1G3 DPF2 ZNF616 LARP7 KIF3A SF3B3 TMEM50B PNPLA8 TMEM255A MED7 ZNF253 SEC22A HDAC2 SNX13 TGFB1 SPEN TES RSPH3 VEZT ARSK PAIP1 MED10 NOL10 PAQR3 RRP15 AP1M1 SLC36A4 COQ2 EEF1E1 CCT7 CIBAR1 CCDC124 TMEM230 ATG101 SRSF4 PRPF6 ZDHHC17 RESF1 LYZ FAM169A PHC1 SMIM18 POLK SURF4 HIGD1A SUB1 KLRF1 RABL3 WDR5B OBI1 SEC22C LRFN3 ABHD10 ASNSD1 UTP3 CNDP2 CD83 FRS2 YLPM1 MPHOSPH8 WBP11 ARPP19 CDC73 TMF1 ARHGAP5 SH2D1A CAPRIN1 GABPA RANBP9 NEXN ZNF383 ZNF782 USP44 SRRM1 SLC4A1AP USP47 ING3 ACTR3 MPHOSPH10 RABEP1 CHD2 GLYR1 UMPS ZNF420 AP1AR SUCO ATAD2B PLPP1 ZNF680 NUFIP1 OPTN FBXW5 YWHAZ CWC27 ZCCHC10 YTHDC2 AIP MTDH NT5C3A FUCA2 MIER1 RBM28 LIN7C MIA3 RPN2 RBM34 STYX SCP2 ZNF354C TP53BP2 ZNF292 MTERF1 MAP2K6 LIG4 BIN2 BCCIP ELOA NOAZFP GPATCH8 LDHB KRR1 ZDHHC9 AP3S1 CDC37L1 UTP20 PSIP1 MDFIC SPN PGLS NONO ANKRD49 TAOK3 MIER3 HYOU1 TCHP TBC1D23 RNF141 CFAP53 PARPBP ZFP91 PPP1R11 SAP18 MRPS25 SVBP GCFC2 UBXN4 TMX3 USP5 PARG TCERG1 SF3B2 CDC50A DDX42 TTC33 RSL24D1 STOX1 ZDHHC21 PLAA AFG3L2 CBFB CSK PCDH18 TM9SF3 MSMO1 MRPS27 BRWD1 STX10 CCDC25 NDRG2 SLFN12L SLC25A30 ETS1 RALY IK TTC1 TEX30 ETAA1 NR1D2 ZNF300 RDH14 CTR9 ANXA6 TRAF3IP3 GOLGA4 PCM1 CHML CASP3 ETV3 HNMT ARPC4 GAR1 FAM91A1 RBMXL1 ENSA CBX3 KNOP1 MCFD2 TEX261 SRSF3 MMADHC PSMA2 HYPK FOXN2 RCN2 PKN2 CD27 ZNF234 FTSJ3 ACTR6 HLTF TRIM34 LLPH LDAF1 PPIL3 LNX1 ARL14EP XRN2 LETM1 NSUN2 ATP11B FAM76B EZR RNF26 EXOSC6 SUSD4 ARRDC3 AMDHD2 PPP2CA HNRNPM PFN1 NUDT21 RBBP5 MRPL21 CRBN GPS2 RAB23 PTPN4 WASHC4 COQ10B FDFT1 POMP ZC3H13 SUDS3 SNX17 G3BP1 CDKN2AIP LAS1L XRCC6 UHMK1 ZBTB33 GSPT1 ZNF441 DIPK1C EVI2A OCIAD1 CALM3 HNRNPK PPP1R12A UFL1 CERT1 PDIA4 KRT19 GHITM HSPA9 CHORDC1 HSP90AA1 BRIP1 POMGNT1 ICE1 RAD50 GOLGB1 TAX1BP1 IDS LPAR6 DNAJB14 SH3KBP1 HBS1L TFB2M HSP90B1 TAF3 RAD21 MICU2 CTCF MED26 NRAS CMTR2 CEP85L GNA13 PTPRCAP IFT80 MDH2 OSBP ZHX1 LGALS16 SMS CEP152 UBA3 PTPRC NDUFB7 ETNK1 MEF2A ABCF2 CSNK1A1 CDKN2C ZNF273 SF3B5 CREB1 TRIM4 PPP4R3A BYSL PDCL3 LRRCC1 LHPP TSLIG1 ZNF638 NOC3L OSBPL8 ZBTB17
